Source: Rummagene, which extracts columns of genes from supplementary tables. Genes are given as human symbols even where the study used another organism, and not in the table's order.

Genes (22): AKAP12 ANKRD1 AXL CALU CAP1 CRIM1 ETS1 FAT1 FLNA FLNC HDAC4 HILPDA HMOX1 ITGB1 MT-ATP6 MT-ND1 NOMO2 PRKDC QSOX1 SERPINE1 TENM2 THBS1
Column: JCMM-28-e70135-s001.docx-0-Table-1_Differentially_expressed_genes_for_H4_N_1-669aa_versus_EP_top_20_8

Genes (23): AKAP12 ANKRD1 AXL CALU CAP1 CRIM1 ETS1 FAT1 FLNA FLNC HDAC4 HILPDA HMOX1 ISG15 ITGB1 MT-ATP6 MT-CO3 NOMO2 PRKDC QSOX1 SERPINE1 TENM2 THBS1
Column: JCMM-28-e70135-s001.docx-0-Table-1_Differentially_expressed_genes_for_H4_N_1-669aa_versus_EP_top_20_9

Genes (22): AKAP12 ANKRD1 AXL CALU CAP1 CRIM1 ETS1 FAT1 FLNA FLNC HDAC4 HILPDA HMOX1 HSPA1B ITGB1 MT-CO3 NOMO2 PRKDC QSOX1 SERPINE1 TENM2 THBS1
Column: JCMM-28-e70135-s001.docx-0-Table-1_Differentially_expressed_genes_for_H4_N_1-669aa_versus_EP_top_20_10

Genes (22): AKAP12 ANKRD1 AXL CALU CAP1 CRIM1 ETS1 FAT1 FLNA FLNC HDAC4 HILPDA HMOX1 ID1 IFIT2 ITGA6 ITGB1 PRKDC QSOX1 SERPINE1 TENM2 THBS1
Column: JCMM-28-e70135-s001.docx-0-Table-1_Differentially_expressed_genes_for_H4_N_1-669aa_versus_EP_top_20_16

Genes (22): AKAP12 ANKRD1 AXL CALU CAP1 CRIM1 ETS1 FAT1 FLNA FLNC HDAC4 HILPDA HMOX1 ID1 IFIT2 ITGB1 PRKDC QSOX1 SERPINE1 SLC2A3 TENM2 THBS1
Column: JCMM-28-e70135-s001.docx-0-Table-1_Differentially_expressed_genes_for_H4_N_1-669aa_versus_EP_top_20_17

Paper: PMC11491302
